Paper: PMC11878000
Gene lists read by software from the paper's tables and supplementary files (Rummagene). Names were converted to human gene symbols, whatever the organism studied; row order is not kept.

Column: spectrum.02627-24.nxml-TABLE_1-Unnamed_0
Genes (14): NELL2, PAK3, EPHA5, HS6ST2, NOC2L, B4GALNT2, MAPK4, KCNQ3, VEPH1, SELENOP, NFATC4, NTRK2, AFF3, JAKMIP2

Column: spectrum.02627-24.nxml-TABLE_2-Unnamed_0
Genes (29): ZNF91, ZNF700, BDKRB1, OTOF, GJA1, SNTB1, GUCY1A2, PCDH7, COL11A1, HOXB8, HOXC8, PDE3B, ZNF420, PCDH1, IGSF10, SBK2, PARM1, CHGB, COL26A1, ADAR, RAP1GAP2, COL12A1, CALCRL, DLK2, PTCH1, ZSCAN18, ZNF136, CA11, SERPINI1
